Paper: PMC11891511
Gene lists read by software from the paper's tables and supplementary files (Rummagene). Names were converted to human gene symbols, whatever the organism studied; row order is not kept.

Column: BIOT-20-e202400594-s003.xlsx-Feuil1-Symbol
Genes (1702): AASDHPPT ABCE1 ABHD14B ABRACL ACAA2 ACADM ACADVL ACAT2 ACBD3 ACIN1 ACLY ACO1 ACO2 ACOT7 ACP1 ACTC1 ACTG1 ACTL6A ACTN1 ACTN4 ACTR10 ACTR1A ACTR1B ACTR2 ACTR3 ACY1 ADAMTSL4 ADD1 ADD3 ADH1B ADH5 ADI1 ADIRF ADK ADPGK ADRM1 ADSL AEBP1 AGA AHCY AHNAK AHNAK2 AHSA1 AIDA AIMP1 AIMP2 AIP AK1 AK2 AK3 AK4 AKAP12 AKR1A1 AKR1B1 AKR1C1 AKR1C3 AKR7A2 ALAD ALCAM ALDH16A1 ALDH1A1 ALDH1A3 ALDH1B1 ALDH7A1 ALDH9A1 ALDOA ALDOC ALYREF ANGPTL2 ANP32A ANP32B ANP32E ANPEP ANTXR1 ANXA1 ANXA11 ANXA2 ANXA4 ANXA5 ANXA6 ANXA7 AOX1 AP2A2 AP2M1 APEH APEX1 APLP2 APMAP APOL2 APRT ARCN1 ARF1 ARF4 ARF6 ARFGAP3 ARFIP1 ARHGAP1 ARHGDIA ARHGEF1 ARHGEF7 ARL1 ARL2BP ARL3 ARL6IP5 ARL8A ARPC1B ARPC2 ARPC3 ARPC4 ARPC5 ARPC5L ARSA ARSB ASAH1 ASNS ASPH ASS1 ATG3 ATIC ATL3 ATOX1 ATP1B3 ATP2A2 ATP6V1A ATP6V1B2 ATP6V1D ATP6V1E1 ATP6V1G1 ATXN2L AVEN AZGP1 B2M B4GALT1 BAG1 BAG2 BAG3 BAG6 BANF1 BASP1 BAX BCAT1 BCCIP BCL2L13 BDH2 BET1 BGN BICD2 BID BIN1 BKGD BLVRA BLVRB BOLA2 BROX BSG BST1 BTF3 BTF3L4 BUB3 BZW1 C11orf68 C19orf25 C1QBP C1R C1S C1orf198 C6orf120 CAB39 CACNA2D1 CACYBP CALB2 CALD1 CALR CALU CAMK2D CAND1 CANX CAP1 CAPG CAPN1 CAPN2 CAPNS1 CAPRIN1 CAPZA1 CAPZA2 CAPZB CARHSP1 CASP14 CASP6 CAST CAT CAV1 CBFB CBR1 CBR3 CBX1 CBX3 CCAR2 CCDC124 CCDC47 CCDC50 CCDC6 CCDC9 CCS CCT2 CCT3 CCT4 CCT5 CCT6A CCT7 CCT8 CD109 CD248 CD276 CD2AP CD302 CD44 CD55 CD59 CD63 CD68 CD81 CD82 CD99 CDC37 CDC42 CDC42EP2 CDC5L CDH11 CDH2 CDK1 CDR2L CDV3 CEBPB CEMIP CEP55 CES1 CETN2 CFDP1 CFL1 CFL2 CHCHD3 CHID1 CHMP4B CIAO1 CIRBP CKAP4 CKB CKS1B CLIC1 CLIC2 CLIC4 CLIC6 CLINT1 CLMP CLNS1A CLTA CLTB CLTC CLU CMPK1 CNBP CNDP2 CNN1 CNN2 CNN3 CNOT12 CNPY2 CNPY3 CNPY4 CNRIP1 COL11A1 COL12A1 COL14A1 COL16A1 COL18A1 COL1A1 COL1A2 COL2A1 COL3A1 COL5A1 COL5A2 COL6A1 COL6A2 COL6A3 COL8A1 COLEC12 COLGALT1 COMMD1 COMMD4 COMMD9 COMT COPA COPB1 COPB2 COPE COPG1 COPS2 COPS3 COPS4 COPS5 COPS7A COPS8 COPZ1 CORO1B CORO1C CORO7 COTL1 COX5A COX5B COX6A1 COX6B1 COXFA4 CPM CPNE1 CPNE3 CPOX CPPED1 CPQ CPSF6 CPXM1 CRABP2 CRIP2 CRK CRKL CRTAP CRYAB CS CSDE1 CSE1L CSNK2A1 CSNK2A2 CSNK2B CSPG4 CSRP1 CSRP2 CSTA CSTB CSTF2 CTBP1 CTBS CTHRC1 CTNNA1 CTNNA2 CTNNB1 CTNND1 CTPS1 CTSA CTSB CTSC CTSD CTSK CTSL CTSZ CTTN CUTA CYB5B CYB5R3 CYC1 CYCS CYP7B1 DAB2 DAG1 DAZAP1 DBI DBN1 DBNL DCN DCTD DCTN1 DCTN2 DCTN6 DCUN1D1 DDAH1 DDAH2 DDOST DDRGK1 DDT DDX1 DDX17 DDX19A DDX39A DDX39B DDX3X DDX5 DDX6 DECR1 DENR DFFA DHFR DHPS DIABLO DKC1 DLAT DLD DLST DNAJA1 DNAJB1 DNAJB11 DNAJC1 DNAJC3 DNAJC5 DNAJC8 DNAJC9 DNM1L DNM2 DNMT1 DNPEP DNPH1 DOHH DPP3 DPP4 DPP7 DPT DPY30 DPYSL2 DPYSL3 DR1 DRAP1 DSP DTYMK DUSP3 DUT DYNC1H1 DYNC1I2 DYNC1LI2 DYNLL1 DYNLRB1 DYNLT1 DYNLT3 ECE1 ECH1 ECHS1 ECI2 ECM1 ECM2 ECPAS EEA1 EEF1A1 EEF1B2 EEF1D EEF1E1 EEF1G EEF2 EFEMP1 EFEMP2 EFHD2 EFTUD2 EHD1 EHD2 EHD4 EIF1 EIF1AX EIF2S1 EIF2S3 EIF3A EIF3B EIF3D EIF3E EIF3F EIF3G EIF3H EIF3I EIF3J EIF3K EIF3L EIF3M EIF4A1 EIF4B EIF4E EIF4G2 EIF4H EIF5 EIF5A EIF5B EIF6 ELAVL1 ELN EMC10 EMC2 EMC7 EMD EMILIN1 ENO1 ENO2 ENOPH1 ENPP1 ENY2 EPB41L2 EPB41L3 EPDR1 EPN1 EPS15L1 EPS8 EPS8L2 ERGIC1 ERH ERP29 ERP44 ESD ESYT1 ETF1 ETFA ETHE1 EVA1B EWSR1 EXOSC5 EZR F3 FABP5 FAH FAHD1 FAHD2A FAM114A1 FAM3C FAM50A FAP FARSA FARSB FAS FASN FBL FBLN1 FBLN2 FBLN5 FBN1 FDPS FEN1 FGF2 FH FHL1 FHL2 FHL3 FILIP1L FIP1L1 FIS1 FKBP10 FKBP11 FKBP14 FKBP1A FKBP2 FKBP3 FKBP4 FKBP7 FKBP9 FLII FLNA FLNB FLNC FLOT2 FMOD FN1 FNDC1 FSCN1 FSTL1 FTH1 FTL FUBP1 FUBP3 FUS FXR2 G3BP1 G3BP2 G6PD GAA GALE GALK1 GALNS GALNT2 GANAB GAPDH GART GBA1 GBE1 GCLM GDI1 GDI2 GFPT1 GGCT GGH GGT5 GIPC1 GLA GLB1 GLG1 GLIPR2 GLO1 GLOD4 GLRX GLRX3 GLS GLUD1 GLUL GM2A GMFB GMPPA GMPPB GMPS GNAI2 GNAI3 GNAS GNB1 GNG12 GNPDA1 GNPNAT1 GNS GOLGA2 GOLGA3 GOLGB1 GOLIM4 GOLM1 GORASP2 GOT1 GOT2 GPC6 GPI GPNMB GPX1 GPX7 GPX8 GRB2 GREM1 GRHPR GRN GRPEL1 GRSF1 GRWD1 GSKIP GSN GSPT1 GSR GSS GSTK1 GSTM2 GSTM3 GSTO1 GSTP1 GTF2F2 GUK1 GUSB GYG1 H2AZ2 H3-3B HADH HADHA HADHB HCFC1 HDGF HDHD2 HDLBP HEBP1 HEBP2 HEXB HGH1 HGS HIBADH HINT1 HK1 HLA-A HLA-B HLA-C HM13 HMCN1 HMGB1 HMGCS1 HMOX1 HNMT HNRNPA0 HNRNPA1 HNRNPA2B1 HNRNPA3 HNRNPAB HNRNPC HNRNPD HNRNPDL HNRNPF HNRNPH1 HNRNPH2 HNRNPH3 HNRNPK HNRNPL HNRNPM HNRNPR HNRNPU HNRNPUL1 HNRNPUL2 HOMER3 HP1BP3 HPCAL1 HPRT1 HS1BP3 HSBP1 HSD17B10 HSD17B12 HSP90AA1 HSP90AB1 HSP90B1 HSPA14 HSPA1B HSPA2 HSPA4 HSPA5 HSPA6 HSPA8 HSPA9 HSPB1 HSPB2 HSPB6 HSPB7 HSPD1 HSPE1 HSPG2 HSPH1 HTRA1 HYOU1 HYPK IAH1 ICAM1 IDH1 IDH2 IDH3A IDI1 IFI16 IFI35 IFITM3 IFT25 IFT27 IGF2BP2 IGFBP3 IKBIP IKBKG IL1RN ILF2 ILF3 ILK IMMT IMPA1 IMPDH1 IMPDH2 IPO4 IPO5 IPO7 IQGAP1 ISLR ISOC2 ITGA1 ITGA11 ITGA2 ITGA5 ITGA6 ITGAV ITGB1 ITGB5 ITIH5 ITM2B ITPA IVL JUN KCMF1 KCTD12 KDELR2 KHDRBS1 KHSRP KIF5B KLC1 KPNA2 KPNA3 KPNA4 KPNB1 KTN1 LAMA4 LAMB1 LAMB2 LAMC1 LAMP1 LAMP2 LAMTOR1 LAMTOR2 LAMTOR3 LAMTOR5 LAP3 LARP1 LASP1 LBH LDHA LDHB LDLR LEMD2 LGALS1 LGALS3 LGMN LHPP LIMA1 LIMS1 LMAN1 LMAN2 LMCD1 LMNA LMNB1 LMNB2 LMO7 LONP1 LOXL1 LOXL2 LPP LRP1 LRPAP1 LRPPRC LRRC15 LRRC47 LRRC59 LRRFIP1 LSAMP LSM1 LSM12 LSM2 LSM7 LSM8 LTA4H LTBP1 LTBP2 LUM LYPLA2 LZIC M6PR MACF1 MAGOH MAN2B1 MANF MAP1A MAP1B MAP2K1 MAP2K2 MAP2K3 MAP4 MAPK1 MAPK14 MAPRE1 MARCKS MAT2A MAT2B MATR3 MCFD2 MCM2 MCM3 MCM4 MCM5 MCM6 MCM7 MCOLN1 MCTS1 MDH1 MDH2 MED27 MEMO1 METAP1 METAP2 MFAP4 MFAP5 MFF MFGE8 MGLL MGST1 MGST3 MIA3 MIEN1 MIF MINPP1 MLEC MME MMGT1 MMP1 MMP14 MMP2 MMP24OS MMP3 MOB1B MOGS MOXD1 MPST MRC2 MRPL12 MRPL13 MRPL46 MRPS22 MRPS35 MSN MT-CO2 MTAP MTDH MTHFD1 MTHFD2 MTPN MVB12A MVP MXRA5 MXRA8 MYCBP MYDGF MYG1 MYH10 MYH9 MYL12A MYL6 MYL6B MYL9 MYO1B MYO1C MYO1D MYOF MZT2B NAA10 NAA50 NACA NAE1 NAGA NAGK NAGLU NAMPT NANS NAP1L1 NAP1L4 NAPA NASP NCALD NCLN NCSTN NDRG1 NDUFA5 NDUFA8 NDUFB10 NDUFB4 NDUFB8 NDUFB9 NDUFS1 NDUFS3 NDUFS6 NDUFS8 NECAP2 NEDD8 NEFM NEGR1 NEK7 NENF NES NEXN NFIC NID1 NID2 NIF3L1 NIP7 NIPSNAP1 NIPSNAP3A NIT1 NIT2 NME1 NMT1 NNMT NOL3 NOMO1 NONO NPC2 NPEPL1 NPEPPS NPLOC4 NPM1 NPTN NQO1 NQO2 NRAS NRBP1 NRP1 NSFL1C NSUN2 NT5E NTMT1 NUCB1 NUCB2 NUCLEOLIN NUDC NUDCD3 NUDT1 NUDT16 NUDT2 NUDT21 NUDT5 NUFIP2 NUMA1 NUP214 NUP50 NUP54 NUP62 NUTF2 OAT OCIAD1 OGFOD1 OLA1 OLFML3 OPTN OS9 OSTF1 OTUB1 OVCA2 OXSR1 P3H4 P4HA1 P4HA2 P4HB PA2G4 PABPC1 PABPC4 PABPN1 PACSIN2 PAFAH1B1 PAFAH1B2 PAFAH1B3 PAICS PAIP1 PAK2 PALLD PARK7 PARVA PAWR PBDC1 PBXIP1 PCBP1 PCBP2 PCK2 PCMT1 PCNA PCOLCE PCYOX1 PCYT1A PDCD4 PDCD5 PDCD6 PDCD6IP PDCL3 PDE6D PDGFRA PDGFRB PDHB PDIA3 PDIA4 PDIA5 PDIA6 PDLIM1 PDLIM2 PDLIM4 PDLIM5 PDLIM7 PDXK PEA15 PEBP1 PEDS1 PEPD PFAS PFDN1 PFDN2 PFDN5 PFDN6 PFKL PFKP PFN1 PFN2 PGAM1 PGD PGK1 PGLS PGM1 PGM3 PGP PGRMC1 PGRMC2 PHB1 PHB2 PHGDH PHLDB1 PHPT1 PI16 PICALM PIN1 PIP PITPNB PITRM1 PKM PLAUR PLBD2 PLD3 PLEC PLEKHO2 PLIN3 PLOD1 PLOD2 PLOD3 PLS3 PML PNP PODN PODXL POFUT1 POFUT2 POLDIP2 POLR1C POLR2E POLR2H POLR2M PON2 POR PPA1 PPIA PPIB PPID PPIF PPIH PPL PPME1 PPP1CA PPP1CB PPP1R12A PPP1R14B PPP1R7 PPP1R9B PPP2CA PPP2R1A PPP2R2A PPP3CA PPP3R1 PPP5C PPT1 PRCP PRDX1 PRDX2 PRDX3 PRDX4 PRDX5 PRDX6 PRELP PREP PRKACA PRKAR1A PRKAR2A PRKCSH PRKDC PRKRA PRMT1 PROCR PRPS1 PRPSAP1 PRRC1 PRRC2C PSAP PSAT1 PSIP1 PSMA1 PSMA2 PSMA3 PSMA4 PSMA5 PSMA6 PSMA7 PSMB1 PSMB2 PSMB3 PSMB4 PSMB5 PSMB6 PSMB7 PSMB9 PSMC1 PSMC2 PSMC3 PSMC4 PSMC5 PSMC6 PSMD1 PSMD11 PSMD12 PSMD13 PSMD14 PSMD2 PSMD3 PSMD4 PSMD5 PSMD6 PSMD7 PSMD8 PSME1 PSME2 PSME3 PSPC1 PTBP1 PTER PTGES2 PTGES3 PTGIS PTGR1 PTGS1 PTK7 PTPN11 PTPRG PTRH2 PUF60 PURA PWP1 PXN PYCARD PYGB QPRT QSOX1 RAB10 RAB11B RAB13 RAB14 RAB18 RAB1A RAB1B RAB21 RAB23 RAB2A RAB32 RAB35 RAB3B RAB5B RAB5C RAB6A RAB7A RAB9A RABIF RAC1 RAD23A RAD23B RAI14 RALA RAN RANBP1 RANGAP1 RAP1A RAP1B RAP2B RAVER1 RBBP7 RBFOX2 RBM14 RBM3 RBM4 RBM7 RBM8A RBMS1 RBMX RBPMS RCC1 RCN1 RCN2 RCN3 RDX RECK RECQL RELA REXO2 RGCC RHEB RHOA RHOC RILPL1 RIMOC1 RMDN1 RNASEH2A RNH1 RNPEP RPA1 RPA2 RPA3 RPE RPL10 RPL10A RPL11 RPL12 RPL13 RPL13A RPL15 RPL17 RPL18 RPL18A RPL19 RPL21 RPL22 RPL23 RPL23A RPL24 RPL27 RPL3 RPL30 RPL38 RPL4 RPL5 RPL6 RPL7 RPL7A RPL8 RPL9 RPLP0 RPLP1 RPLP2 RPN1 RPN2 RPRD1B RPS10 RPS11 RPS12 RPS13 RPS14 RPS15 RPS15A RPS16 RPS17 RPS18 RPS19 RPS2 RPS20 RPS21 RPS23 RPS24 RPS25 RPS26 RPS27A RPS27L RPS28 RPS3 RPS3A RPS4X RPS4Y1 RPS5 RPS6 RPS7 RPS8 RPS9 RPSA RRAS RRAS2 RRBP1 RRM1 RSU1 RTCA RTCB RTN4 RUVBL1 RUVBL2 RWDD1 S100A10 S100A11 S100A13 S100A16 S100A3 S100A4 S100A6 S100A7 S100A9 SAE1 SAFB SAP18 SAR1A SARNP SBDS SCARB2 SCOC SCPEP1 SCRN1 SDC1 SDCBP SDF2 SDF2L1 SDF4 SDHA SDHB SEC13 SEC22B SEC23A SEC23IP SEC24D SEC31A SEC61B SELENBP1 SELENOH SEMA7A SEPTIN11 SEPTIN2 SEPTIN7 SEPTIN8 SEPTIN9 SERBP1 SERPINB1 SERPINB2 SERPINB6 SERPINB8 SERPINE1 SERPINE2 SERPING1 SERPINH1 SET SF1 SF3A1 SF3A2 SF3B2 SF3B4 SF3B6 SFPQ SFRP1 SGCB SGSH SH2D4A SH3BGRL SH3BGRL3 SH3GL1 SH3GLB1 SH3GLB2 SH3KBP1 SHMT2 SIAE SIRPA SKIC8 SKP1 SLC1A5 SLC25A6 SLC39A14 SLC3A2 SLIRP SLIT3 SLK SMARCE1 SMS SMTN SNAP23 SNAPIN SND1 SNRNP40 SNRPA SNRPA1 SNRPB2 SNRPC SNRPD1 SNRPD2 SNRPD3 SNRPE SNRPG SNW1 SNX1 SNX12 SNX6 SNX9 SOD1 SOD2 SOD3 SP100 SPARC SPC24 SPCS2 SPIN2B SPON1 SPTAN1 SPTBN1 SQSTM1 SRI SRM SRP14 SRP68 SRP9 SRPRB SRPX2 SRR SRRT SRSF1 SRSF2 SRSF3 SRSF9 SSB SSBP1 SSR1 SSR4 ST13 STAM STAM2 STAT1 STAT2 STAU1 STEAP4 STIP1 STK24 STK39 STMN1 STOM STOML2 STRAP STT3A STUB1 STX12 STX16 STX2 STX6 STX7 STX8 SUB1 SUGT1 SULF1 SUMF1 SUMF2 SUN2 SURF4 SYAP1 SYNC SYNCRIP SYNPO2 TAF15 TAGLN TAGLN2 TALDO1 TARDBP TAX1BP3 TBCA TBCB TBCC TBCE TBL1XR1 TCERG1 TCP1 TFG TFRC TGFB1I1 TGFBI TGM2 THBS1 THBS2 THOP1 THTPA THUMPD1 THY1 TIAL1 TIGAR TIMM13 TJP1 TKT TLN1 TMED10 TMED2 TMED3 TMED5 TMED7 TMED9 TMEM119 TMEM263 TMEM43 TMOD3 TMPO TMX3 TNC TNFAIP8 TNFRSF11B TNPO1 TOLLIP TOM1 TOMM22 TOMM34 TOMM40 TOR1AIP1 TOR1AIP2 TP53BP1 TP53I3 TPBG TPD52L2 TPI1 TPM1 TPM2 TPM3 TPM4 TPP1 TPP2 TPR TPT1 TRA2B TRIM25 TRIM28 TRIOBP TRIP10 TRIP6 TRMT112 TSC22D1 TSG101 TSLIG3A TSLIG3B TSN TSNAX TSPAN4 TTC1 TTK TTLL12 TUBA1A TUBA1B TUBA1C TUBB TUBB2A TUBB3 TUBB4B TUBB6 TUBB8 TUBG2 TUFM TWF1 TWF2 TXLNA TXN TXN2 TXNDC12 TXNDC17 TXNDC5 TXNDC9 TXNL1 TXNRD1 TYMP TYMS U2AF1 UAP1 UAP1L1 UBA1 UBA2 UBA5 UBAP2 UBAP2L UBE2C UBE2D2 UBE2I UBE2K UBE2L3 UBE2N UBE2V2 UBFD1 UBQLN1 UBQLN2 UBQLN4 UBXN1 UBXN7 UCHL1 UCHL3 UCHL5 UFC1 UFM1 UGDH UGGT1 UGP2 UMPS UPF1 UQCC2 UQCRB UQCRC1 UQCRC2 UQCRFS1 UQCRH UROD USO1 USP14 USP5 UTRN VAPA VASN VASP VAT1 VBP1 VCAM1 VCAN VCL VCP VDAC1 VDAC2 VDAC3 VIM VPS26A VPS28 VPS35 VPS4A VTA1 WASF2 WASL WDR1 WDR5 WIPF1 XPNPEP1 XPO1 XPOT XRCC5 XRCC6 YAP1 YBX3 YKT6 YLPM1 YTHDF2 YWHAB YWHAE YWHAG YWHAH YWHAQ YWHAZ ZNF326 ZYX

Column: BIOT-20-e202400594-s004.xlsx-Feuil1-Symbol
Genes (424): ABI3BP ACTB ACTN1 ACTN4 ADAM10 ADAM12 ADAM15 ADAM17 ADAM9 ADAMTS1 ADAMTS2 ADAMTSL1 ADH1B ADM AEBP1 AGRN AHNAK AKR1B1 ALDOA ANGPTL4 ANPEP ANTXR1 ANXA1 ANXA2 ANXA5 ANXA6 AOC3 APLP2 APOD APP ARHGDIA ASPH ATOX1 ATP6AP1 ATP6AP2 AXL B2M B4GALT1 B4GAT1 BANF1 BASP1 BGN BMP1 C1R C1S C3 CA12 CALM1 CALR CALU CAND1 CAST CCBE1 CCDC80 CD109 CD248 CD44 CD59 CD81 CD99 CDH11 CDH13 CDH2 CFB CFD CFH CFL1 CFL2 CHI3L1 CLEC11A CLEC3B CLSTN1 CLU CNN3 CNPY2 COL11A1 COL12A1 COL14A1 COL15A1 COL16A1 COL18A1 COL1A1 COL1A2 COL3A1 COL4A1 COL4A2 COL5A1 COL5A2 COL6A1 COL6A2 COL6A3 COL8A1 COLEC12 COMP COTL1 CPE CRTAP CSF1 CST3 CSTB CTHRC1 CTSA CTSB CTSC CTSD CTSF CTSK CTSZ CUTA CXCL1 CXCL12 CXCL3 CXCL6 DAG1 DBI DBN1 DCN DKK1 DKK3 DNAH8 DNAJC3 DPT DPYSL2 DSG1 DSTN ECM1 ECM2 EEF1B2 EEF2 EFEMP1 EFEMP2 EIF5A ELN EMILIN1 ENO1 ENPP2 ERP44 EXT1 EXT2 FAM3C FBLN1 FBLN2 FBLN5 FBN1 FBN2 FKBP10 FKBP14 FKBP1A FKBP2 FKBP7 FKBP9 FLNA FLNB FLNC FMOD FN1 FNDC1 FST FSTL1 FTH1 GAA GALNT2 GALNT5 GANAB GAPDH GAS1 GAS6 GBE1 GDI2 GGH GM2A GOLM1 GPC1 GPI GPNMB GSN GSTP1 HEXB HLA-A HLA-C HMCN1 HNRNPA1 HNRNPA2B1 HNRNPK HSP90AB1 HSP90B1 HSPA5 HSPA8 HSPB1 HSPD1 HSPE1 HSPG2 HTRA1 IGF2 IGFBP3 IGFBP4 IGFBP6 IGFBP7 IL6 IL7R INHBA ISLR ITGBL1 KITLG KRT6B LAMA4 LAMB1 LAMB2 LAMC1 LAMP1 LAMP2 LDHA LDHB LGALS1 LGALS3 LGALS3BP LMNA LMNB1 LOX LOXL1 LOXL2 LOXL3 LRP1 LRRC15 LTBP1 LTBP2 LUM MAN1A1 MAN2A1 MARCKS MASP1 MDH1 MDH2 MEGF6 METRNL MFAP2 MFAP4 MFAP5 MFGE8 MIF MMP1 MMP14 MMP19 MMP2 MMP3 MOXD1 MRC2 MSN MXRA5 MXRA8 MYDGF MYH9 MYL12A NDNF NEGR1 NID1 NID2 NME1 NNMT NUCB1 NUCB2 OGN OLFML1 OLFML2B OLFML3 OMD P4HB PABPC1 PAM PAMR1 PAPPA PCOLCE PDGFD PDGFRL PDIA3 PDIA4 PDIA6 PFN1 PGAM1 PGK1 PI16 PKM PLAUR PLBD2 PLEC PLIN3 PLOD1 PLOD2 PLOD3 PLS3 PLTP PODN POSTN PPIA PPIB PPP1R14B PRCP PRDX1 PRDX3 PRDX4 PRDX5 PRDX6 PRELP PRKCSH PRL PROS1 PRSS23 PSAP PSAT1 PSG1 PSG4 PSG5 PSMA2 PSMA7 PSMB2 PSMB3 PSME2 PTGDS PTK7 PTX3 PXDN QPCT QSOX1 RAD23B RARRES2 RBM3 RBMX RCN1 RCN2 RCN3 RECK REXO2 RGMB RNASE4 RPLP0 RPLP1 RPLP2 RPS12 RRBP1 RSU1 RTN4 S100A10 S100A11 S100A13 S100A16 S100A4 SDC4 SDCBP SDF4 SEMA7A SERPINE1 SERPINE2 SERPINF1 SERPING1 SERPINH1 SET SFPQ SFRP1 SFRP2 SH3BGRL SH3BGRL3 SIAE SIL1 SLIT3 SOD1 SOD2 SOD3 SOX13 SPARC SPOCK1 SPON1 SPON2 SPTBN1 SRPX SRPX2 ST3GAL1 STC1 SVEP1 SYNCRIP TAGLN TAGLN2 TCN2 TFPI TFPI2 TGFBI THBS1 THBS2 THBS4 THY1 TIMP1 TIMP2 TLN1 TNC TNFRSF11B TNFRSF12A TNXB TPI1 TPM1 TPM2 TPM3 TPM4 TPP1 TPT1 TTN TUBA1B TUBB TXN TXNDC5 TXNRD1 UBC VASN VAT1 VCAM1 VCAN VCL VCP VIM XG YWHAB YWHAE YWHAG YWHAQ YWHAZ ZYX

Column: BIOT-20-e202400594-s002.xlsx-Feuil1-Symbol
Genes (127): ADAMTSL4 AEBP1 ANGPTL2 ANXA1 ANXA11 ANXA2 ANXA4 ANXA5 ANXA6 ANXA7 BGN CD109 COL11A1 COL12A1 COL14A1 COL16A1 COL18A1 COL1A1 COL1A2 COL2A1 COL3A1 COL5A1 COL5A2 COL6A1 COL6A2 COL6A3 COL8A1 COLEC12 CSPG4 CSTA CSTB CTHRC1 CTSA CTSB CTSC CTSD CTSK CTSL CTSZ DCN DPT ECM1 ECM2 EFEMP1 EFEMP2 ELN EMILIN1 FBLN1 FBLN2 FBLN5 FBN1 FGF2 FMOD FN1 FNDC1 FSTL1 GPC6 GREM1 HCFC1 HMCN1 HSPG2 HTRA1 IGFBP3 IL1RN ITIH5 LAMA4 LAMB1 LAMB2 LAMC1 LGALS1 LGALS3 LMAN1 LOXL1 LOXL2 LTBP1 LTBP2 LUM MFAP4 MFAP5 MFGE8 MMP1 MMP14 MMP2 MMP3 MXRA5 NID1 NID2 OGFOD1 P4HA1 P4HA2 PCOLCE PLOD1 PLOD2 PLOD3 PODN PRELP S100A10 S100A11 S100A13 S100A16 S100A3 S100A4 S100A6 S100A7 S100A9 SDC1 SEMA7A SERPINB1 SERPINB2 SERPINB6 SERPINB8 SERPINE1 SERPINE2 SERPING1 SERPINH1 SFRP1 SLIT3 SPARC SPON1 SRPX2 SULF1 TGFBI TGM2 THBS1 THBS2 TNC VCAN
